Paper: PMC4635522
Source: Rummagene, which extracts columns of genes from supplementary tables. Genes are given as human symbols even where the study used another organism, and not in the table's order.

Column: v1.xml-Table_1-Symbol
Genes (57): DLD, HSDL1, CYB5B, NDUFA13, NDUFB9, PRDX1, ATP5MK, ATP5PF, GOT2, MDH2, TDRKH, NDUFS1, NDUFS4, OXR1, PDHB, TUFM, COMT, NDUFV1, NDUFA6, SLC25A1, HSPD1, KYNU, ATP5F1A, HIBADH, NDUFB5, MRPS9, UQCRC1, SDHA, CLPX, ATP5F1B, BDH1, TXNRD2, MRM3, IMMT, SFXN2, NDUFV2, QDPR, UQCRFS1, NDUFS2, SLC25A4, TIMM17A, MDH1, IDH3B, COMTD1, PPA2, SLC25A3, VAMP1, PRDX2, PRODH, IDH3A, PNKD, VDAC1, NDUFA2, MRPL40, SHMT1, ACO2, CERK
